Paper: PMC9081968
Source: Rummagene, which extracts columns of genes from supplementary tables. Genes are given as human symbols even where the study used another organism, and not in the table's order.

Column: 500_2022_Article_7115.nxml--No; 500_2022_Article_7115.nxml--Function; 500_2022_Article_7115.nxml--ST-AL_vs
Caption: is accepted. The P Wilcoxon mean-sum fitness findings are shown in Tables 7 and **8**  ST-AL vs other meta-heuristics algorithms for CEC2020 (\documentclass[12pt]{minimal} \usepackage{amsmath} \usepackage{wasysym} \usepackage{amsfonts} \usepackage{amssymb} \usepackage{amsbsy} \usepackage{mathrsfs} \usepackage{upgreek} \setlength{\oddsidemargin}{-69pt} \begin{document}$$D=20$$\end{document}D=20) in terms of P values of the Wilcoxon ranksum testF1F2F3F4F5F6F7F8F9F10
Genes (8): F10 F5 F3 F8 F2 F7 F9 ATP5PF
